Paper: PMC8024778 (part 1 of 4)
Source: Rummagene, which extracts columns of genes from supplementary tables. Genes are given as human symbols even where the study used another organism, and not in the table's order.

Column: iovs-62-4-1_s012.xlsx-Diss_Overlap_URA_3hr-2000-2017_QIAGEN_All_rights_reserved
Caption: Details about the primary antibodies and the dilutions that were used are given in **Supplementary Table S2**  Supplement 12
Genes (1382): PLP1 CCND1 STX2 NAA30 CIP2A RARG PRDM1 F3 IMPACT CTSC RPS18 SMPD2 SHC1 PCGF2 PDGFRA SDF4 MYH9 ANXA2 TSC1 SOD1 PRLR BAK1 CD163 MITF RUNX2 DDIT3 ABCB4 TPSG1 ANGPT1 CHCHD2 VIM TLE1 BRCA2 LUM ELK4 ADAMTS12 PTGER4 LILRB3 CLEC11A SCUBE3 GNAI1 RABGEF1 MMP14 CREM MAP3K14 ELF5 HIVEP2 ASPN GFI1 NRTN ATF6B SELP EP300 DEPDC1 SIN3B F2RL1 VCAN CTSK SERPINF1 RETNLB IL1A SBDS HDAC2 GAPDH PRDM16 PROC IL7 FABP4 COL17A1 MAP2K6 TP73 SYK SIX1 HSD17B14 BMP4 GABBR1 SENP6 MAPK3 RPL12 TTR KLF10 PRKG1 C5 MPZ H1-3 SIRT6 SUMO2 NR3C2 PPP2R3A ADAM19 PIAS4 ADRA1D SMC3 LRPAP1 NELFB PTCH2 VTN TIMP3 PFKP TNFSF13 DGCR8 TNFSF10 NCOA2 SFN DUSP4 EIF2AK4 APC GIPR TRPV4 AZGP1 CUL4B NHERF1 TRAF3 RPL23A LAMA1 MAPK8IP1 WDTC1 CDKN1A ROCK2 ATG7 CD200 HSF4 CD38 RARA TRIM21 GPX4 NUPR1 DHX15 CITED2 PSMB10 PRKAA1 IL7R WNT7A MEF2D ESR2 MGLL MSLN MTA3 IL9R F7 CEACAM5 PITX2 YARS1 INHBB G6PC3 P2RY2 SPTLC2 CEBPA EIF4EBP1 KDM5B EFNA5 ALOX5 AFP FADD AHSG FGG TAF12 SMAD5 ARID5A EMD SSBP2 ITGB2 CD300LD LPIN2 CCN1 GALP MTPN ADCYAP1R1 POU4F1 SERPINB3 DERL1 XDH UCP1 TAF7L CD4 MAP3K1 MAP2K3 IRAK4 TSC22D1 EZH2 CD36 KDR TACR1 RETN BPI POSTN ENPP2 RPSA CRTC3 CD40 EIF2AK1 LIMK1 TNFAIP8 RPL35A TIMD4 PLCL2 TNFRSF10B ERN2 IL17F TRAF6 YY2 PPP1CC EDN1 PTPN12 TIAM1 NR1H4 PIM2 DDX5 ESRRG ZNF382 HLA-C IL1B PRKCD KLF14 TGFB1I1 ERN1 ATN1 ANXA1 LIF DPP4 PTEN PLAUR PROS1 TLR7 CDK5 MUC2 ACOD1 TFAP2C FOXL2 RBP4 JAK3 CCL18 ADA PPIF TRAFD1 VEGFD MAPK8 S100A6 PIK3R1 AR RUBCN PLAA CTNNB1 TNFRSF1A FGF2 BCL6 PTPA EREG DACH1 MAPK9 TXNIP TXNDC2 WFS1 CRY1 CD28 PILRB TNFSF14 IL6ST DGKE PIM3 CLEC4D PKM CXCL10 CDK9 WT1 FOXG1 BCKDHA CSF1R EIF2B1 LRP6 NRF1 PLAT F13A1 IGL BID CD44 TSLP EPO CNR1 DTX1 GLIPR1 SERPINC1 FOXM1 TNFRSF1B TGM2 ITGB8 UXT TGFB2 PBX1 KNG1 ARRB1 CD24 VAV3 GDNF DCN RHOJ TPST1 STK11 STK3 ITGAM PRDX6 ZMIZ1 RNF111 C1QA IL17B IFNGR2 SERPIND1 DAXX TICAM2 NCK2 PF4 THBS1 CRP CLEC5A LTBP1 HTT S100A9 EEF1A1 HSPA6 NFE2L2 ZYX EFNA4 CREBBP BAG4 NOTCH1 RAPGEF1 FGFR2 RYR3 B3GNT2 CYBA USF2 MED1 NET1 ASH1L AIF1 RPS6KA4 MAP3K20 SH2B1 CAT ADCY5 ZMPSTE24 KIT ARSA NPPB STRA6 VANGL2 MAP2K1 HOXA13 CLIC4 HOXB2 HOXB5 GNL2 TDG SIRT1 IRAK1BP1 DUSP10 PDE3B TRADD OSM FOS SOCS5 GAB1 PPARG CEBPD CCL1 ATP2B2 BDKRB1 CACNA1C ROBO3 SCD PRNP NAMPT DIRAS3 GNRH1 RCAN1 LEP JAK1 VHL GMFG PTGS1 BSCL2 ANPEP WWTR1 GNA14 HDAC3 SEL1L SFTPA2 HNRNPC CCN5 USP2 NR1H3 CD2AP RTKN CTF1 SOX7 IL1RN PIN1 FGFR4 MAX ORM1 LRP8 G0S2 WASHC1 GH1 NGF ACOT13 NUCB2 MLLT3 MAPKAPK5 IL17RA CPEB1 SP1 BST2 CD40LG CPB2 IGBP1 MMP13 EPHX2 RXRA PPM1B SH3KBP1 CLK4 RGS2 GPC3 CCR2 SOD2 HIF1A GNAS LGALS4 SPIB PON3 NAB2 BCL2L11 GNAQ COMMD1 LIMS2 CSF2RA IKBKG SLC40A1 TPSD1 ITGAV NHERF2 CSF3 SGMS1 MYOD1 VAV2 KCNJ5 NFATC2 IRS2 HAMP PTH RNF187 DYNLRB1 FGF18 TAF9 SIAH2 MAPK14 LEO1 ELL POU5F1 XIAP PRL JUND CYP4F2 HUNK RNH1 NIBAN2 HOXC8 ABCC9 ZBTB14 HCAR1 PPP1R15A ELAVL2 ERF F10 PTPN1 MMP9 IL4R TNFRSF14 LCK TAC4 SLC39A4 DRD2 ABCC5 SERPINA4 TMPRSS4 TNC PRKN FOXA1 KDM3A USP18 HDAC6 ING2 IL25 SLC22A3 EBF1 PPRC1 NLRP3 PIP5K1B KLF4 LPAR1 ROR1 TRAF2 TICAM1 TNFAIP3 RNF122 PAF1 FMR1 RPL5 PLA2G10 FGFR3 CDH1 DMD GRAMD4 WWP2 MUC1 SLN EZR RPS12 RYR2 MAPK7 CDC25B ARRB2 KISS1 TAF4B IRAK3 TRPM7 STRAP HMOX1 SPDEF PRKCA PDCD4 ATP6AP2 ADCYAP1 PPP2R5A SMAD6 SMAD3 ADAM9 NOD1 PURB SMARCA4 TGFB1 JUNB IL15 ENG HNRNPA2B1 CXCL6 NOSIP ELOA KCNJ6 SMO DLL1 ELANE L3MBTL1 HSPA5 CDK5R1 HLTF CCAR1 SOCS1 AGER STAT4 STING1 STAMBP EIF4E IGF1 NEUROG1 CD14 PPM1L FLT4 CTR9 HAO1 CAMK4 ITGB6 HNRNPU UBE2I GADD45A TLR10 FASLG SLC5A8 PTPN6 ATF4 STX11 ATF2 S100A8 TRPC1 PTGIR NOG ATF6 ADM OMG PRKD2 KCNJ9 GNA15 FOSL2 CCNT1 ESR1 GJC1 TLR5 HS6ST2 OSMR PTGS2 DOK2 NEDD9 RPS6KB1 GSK3B GFRA2 TCF4 LPL TERT NR3C1 HGF FPR1 CUL1 CENPX FGFR1 FOXP1 TLR6 BCL3 MTA1 MSTN BRD4 TNKS COL18A1 SLC25A33 ASS1 IL9 TGFBR1 RBMS3 PRTN3 ID2 ACOT11 CIDEC HEY2 PSG1 MFAP2 CLTRN CASP10 MET SERPINA1 SUMO3 TRIM71 GCG JAG1 PLA2G2A IGF1R GDF10 PRKCB HSPH1 ADRA1A GPR65 FOSL1 PTPN11 RUNX3 CHRNA7 KPNB1 PML HOXB13 GDF11 RBCK1 BMPR1A CNBP ZEB1 RAC2 CHRM1 CBFB RPS20 MYOCD PLA2G4A LRRC32 CYB5R4 BRD2 SOX15 TNFSF11 RBL1 GIPC1 MSX2 NT5E CCL15 INHA CDK2 ATP1A2 ITGB1 HOXA9 AKT1 PIWIL4 MED21 IFI16 SCARB1 RBPJ GTF3A CLK1 TNIP3 CXCL12 NF1 TGFA VAX2 BLVRA CD99 EGLN1 IFNGR1 ITGA3 SP3 LCAT GLI1 RNF20 ISL1 PUF60 RAF1 HSPG2 PLG JUN KAT2A MARCO IL11 FN1 CREB1 ABCA1 TBC1D23 SGPP2 PLN NR1I3 PELP1 PRKACB NME1 E2F1 MTOR RASGRP4 KCNIP3 LEPR TET2 ATAD2 AGTR1 EPHB4 MAP2K7 IL10 BMP7 STK16 DLC1 PKP2 ACVR1B LRRC4C AKIRIN2 PARD3 BMPR2 TGFB3 EFNA3 BPTF GCA ETS1 NEURL1 TLR3 LYN TSC22D3 CLEC6A FAS FOXO6 WASF1 H1-2 FOXQ1 IL36RN BMPR1B CYP2C8 LGALS3 SRF EGFR FGA WNT1 NRG1 TIRAP ADCY6 GPR68 OAS1 IFNLR1 GPS2 NOS3 AFAP1L2 IL6R AREG P2RY4 RPRD1B HOXD3 F2 FOXO3 GAST CRADD SMAD4 ADRA1B HNF1B SOS1 TP63 WNK1 PILRA ATP8A2 MEF2C ILF3 TRAF7 KMT5A KLK1 RGS3 TNFSF12 SERTAD2 CHUK IGFBP5 ACE2 BCAS3 MAFB MS4A1 SPON2 NCOA3 APOA1 EPHB1 MYD88 RSPO1 STAT5A EPHB6 IL21 NFATC1 IL4 MMP2 LPAR3 TGIF1 TMEM184A JAG2 ALDH1A2 IFNA2 KCNE3 ZNF652 EHMT2 FGF21 FGF7 PAX3 SOAT1 DCX SLPI TAF4 HOXB1 VIP PDS5B CYLD PRKD1 CCR5 RAX KCNIP2 TRIM24 HOXD10 ZBTB7A FKRP IKBKB NPSR1 RAD21 STAT3 RB1CC1 NPC1 ID3 TIMP1 FOXK2 EGF CSDE1 GHR ACVRL1 CNTF PIK3CA GLI2 ARHGEF2 RBMS1 POLR2A EEF2K NFATC3 MSX1 RBM14 APP GDF2 FLCN PARP14 TNFRSF11B ZNF217 MYC SERPINH1 RPS6KA5 FAT1 ZNF300 MAP3K5 PAX4 SMAD7 ATF3 DVL1 PDGFB NSMCE3 ENO1 IFIT2 NYX DACT3 ITGA5 FUBP1 STK38 PTX3 RPL15 MAPT HOXA10 OGT AZI2 IL1RAPL1 ITGB3 CARM1 A4GALT HNF4A SERPING1 STAT6 PPP5C PRKCE TRPA1 RELA UPF2 TRPV1 ADRB2 SCARB2 COL1A2 TNFRSF12A NLRC3 SELPLG REV1 GDF15 RASA1 ABCG1 HPGDS RB1 EZH1 LILRA4 P2RX7 ATIC FFAR2 SUZ12 GATA1 SEMA3A FCGR2A AFF1 ALB IRF4 FURIN INHBA MKNK1 S100A4 HLX CREB3 PKNOX1 USP25 PDLIM2 BCL10 USE1 ERBIN PLCL1 CRY2 CTSB YWHAZ EPOR ADORA2A CYP2C9 S1PR2 RARB FOSB RPL21 GLP1R SPINT2 PKD1 IL17C ICAM1 IL17A IL18RAP ECSIT MBP RAMAC BAG6 AHNAK PRKAA2 FBXW7 EDNRA CEBPB EGR4 SATB1 ANXA5 PROK1 RBBP4 RPS14 PSEN1 E2F2 CDK2AP1 SMPD1 VEGFB LCN2 PLCB3 RUNX1 RASSF1 PCBP1 RPL11 PTHLH FLT3 CD3E GRAP2 VLDLR CCL5 EIF2AK3 INSR PGF HOXA5 CSF2RB ILK TOR2A CD6 RAB10 TP53 TCF7L2 PTGES APLN EBI3 SHH IL1R1 MMP12 IL33 HSPA4 PDX1 ZBED6 BMP2 GNA12 PRDM5 USP21 BICC1 MAPK11 SELL STAT1 CDK7 SPP1 SMAD2 ZMIZ2 IRF8 GNA11 CDKN2A FCGR1A RNASEH2A CRIP2 CES1 SPHK1 SH2D3C DUSP1 TMSB4X IL3 TNFRSF10A MAPK1 KLK8 RHBDD3 POU3F4 IDH1 ERG MED26 BMP6 SAMSN1 H4C3 ZNF224 NFKB1 HSP90B1 REL ZFP36 FNIP1 INSIG1 PIKFYVE JAK2 ACSL5 PLAG1 PLSCR1 IL18 EPAS1 HRAS PNPT1 SULT2B1 RPS11 ADRB3 APOE FYN TUT4 ALOX15 EIF2AK2 LPAR2 BAX MAP2K4 KL ATOH7 IL13 CR1L IKZF1 HAS2 CCL2 ZC3HAV1 TYRO3 MAD1L1 SERPINB7 ING4 PTGER2 SNW1 IFNAR1 SELENOS CC2D1A HSPB2 SEMA7A ERBB2 LGALS1 HSP90AB1 CDC73 FOXP3 CXCL8 GRB2 SYVN1 ARHGDIG ANKRD42 NR0B2 MIF REN FXR2 ADIPOQ EDEM1 LY6E IFNG DRAP1 XBP1 EGR1 DHCR7 RHOC PDK4 PRKAB1 E2F3 USP36 PELI2 CDX2 MAP3K7 FEZF1 TMEM9B NFKBIA GATA2 PDPK1 HDAC1 AVP MEOX2 STAT5B TBXA2R NTRK2 HNRNPA1 ACP1 IL2 C1QTNF1 ERBB3 GRP MC2R KLF2 MEP1A CSF2 PRCC PLAU SOCS3 MXI1 MAPK13 YES1 TOP2A RALA TAC1 TNF FST TREM2 SNAI1 BBS12 TYMS DICER1 IGF2 KLF5 UPF1 LAX1 IL27 PRMT2 BUD23 ZBTB16 HDGF HABP2 CAVIN1 PEBP1 A2M SFTPA1 ZFP64 PRLH TREM1 SP6 IL37 RIPK2 BACH2 SIGLEC1 GPR32 SLC25A5 AKAP10 RPS15 MACROH2A1 TFPI KLF6 BRMS1 RBM5 SGK1 MOGAT1 MRE11 CX3CL1 SH2B2 ZNF350 ERBB4 TGFBR2 E2F5 LTBP4 LDLR PRKCI DUSP5 POU2F2 TLR2 CD86 ACVR1 ANGPT2 TAB1 RAB7B XRN2 HSD11B1 QKI TRIM33 DGKZ NPY5R NCOA5 SNRK CCN2 SSBP1 EIF3I THPO OLR1 PHF19 DMP1 CST5 SOX2 NCOA1 GATA3 NR5A2 SMAD1 PDGFC BRCA1 PIK3CG ADORA2B HLA-B SPARC MST1 SETD7 NCF1 DDT MFN2 PSMB8 PNN PIM1 AGT STAM RBBP8 TNFAIP2 TFAP2A NF2 RPS6KA3 ETV3 FANCC HBB GLIS2 ADAMTS1 CSNK1E FGF1 PLIN5 NKX2-1 GNB2 TLR4 COL4A3 C5AR1 AQP11 SERPINE1 SRC ZFYVE16 P2RY1 NOS2 RSL1D1 ELAVL1 KITLG HMGA1 CD22 CDC45 ABCC8 WNT3A SLC13A1 PARP1 RAC1 KRAS IPMK ITIH1 AHR FOXO4 MYBBP1A EHF THRA RBM8A IRF1 BCL2 CD47 ATM IL6 ELMO1 SQSTM1 VEGFA OSTN PTGER1 GAB2 MYOC POMC DES IL17RB ADIPOR1 NKX3-1 PRDM2 NME2 HESX1 IRF3 INS H4C16 DLG3 ZNF746 PDE3A RET BMX PLEC DLK1 PGR RPA2 FBXO32 MGAT5 TLR1 ARL5B ENTPD2 STAM2 RHOA F2R PTGES3 FSTL3 PTK2 COLQ HMGN1 PRKCQ TLR9 IRF6 MED7 IL5 SART1 ERVW-1 OGA TSC2 SNCA CLCN3 USF1 YWHAB CSF1 HOXA3 C3AR1 KMT5B AMD1 TAL1 GNB1 ETS2 MAP3K3 PPP2CA PTPRJ FOXO1 SND1 ZNF451 GBA1 MEF2A BDNF KLKB1 DLX1 BTG3 IL10RA CXCR4 GBX2

Column: iovs-62-4-1_s012.xlsx-Diss_Overlap_URA_12hr-2000-2017_QIAGEN_All_rights_reserved
Caption: Details about the primary antibodies and the dilutions that were used are given in **Supplementary Table S2**  Supplement 12
Genes (1367): BMI1 ISL1 CCN1 EHMT2 NR1H2 CDX2 SSH2 KIF26B NRAS CYP19A1 NDP HSPA6 HNRNPA2B1 UCP1 MAP3K11 RBCK1 FSTL1 TAB1 MECOM ADAM17 C3AR1 NRG1 GLI1 CHD7 GRP PIN1 SMAD2 HNRNPU TGFBR2 KLF14 SLAMF1 FCGR2A IL13 SDCBP IFNG MTPN CCL11 S100A9 PPARG PLA2G2F PELI1 COMMD1 SMAD5 WNT3A PARK7 GNB1 TFAP2A ERN1 FOSB LPA CRIP2 RARG ATP9A VAV2 ENO1 IGF1 TNFRSF1A ENG MYH10 LCN2 PPARGC1A FOXP3 MLIP CAV1 ADAM15 VTN FPR1 PROX1 CXCL10 HDAC1 YES1 TMEM184A GCG STAMBP RCC1 RCOR1 SNW1 ETV6 CASP10 IRF4 PPARGC1B LRP1 MSR1 E2F6 GRN PRL ESR1 NT5E TGFB2 EDNRB CRTC1 COL1A2 PDGFB LY96 SCD SRF ISL2 IL17F MOS DDX5 NFATC3 NPPB GPC3 PTP4A3 NCOA2 ELP1 NOX1 C1QA TREM1 SIM1 BTG3 CTF1 GMNN SS18 VHL PKNOX1 GFI1 NKX2-3 ENPP2 PML TFDP1 KMT2A GRAMD4 TGFA ANGPT2 DTX1 FOXO3 VCAN FGF7 IL10RA FBXW7 F2R NCOR1 BRAF CKS1B TIA1 ARHGDIG MUC2 IRF8 NR3C2 EFNA5 ADGRG1 TLR3 OPN4 ATF2 KMT5A APOA1 REV1 CRADD DSP ELK4 PBK AKIRIN2 SMAD7 SNCA IL17RB A4GALT SP2 BCL6 CDH1 CGA SOX2 FRMD6 PLAT PRC1 FFAR4 FOXO4 PLAA CARM1 SOCS5 GRHL2 DDB2 SUZ12 OMG MSC TRIM71 IKBKB GLI2 CDK4 TWIST1 SENP6 SLC22A3 THEM4 CHI3L1 ADRA1B DMD TRAF3 RUNX3 ZFP57 ATM FBXO42 PNN KLF4 IRAK1BP1 HDGF SMARCD1 RSL1D1 FGFR1 UXT NOTCH1 ELF3 LHX1 ETV3 SIRT6 TRH HBB HPSE HLTF FOXF1 NCOA3 PTGER2 ETS2 SUMO2 IL36R GDF9 STAT2 IL33 PROCR PDLIM2 CD36 EBF1 ELANE SOD2 NOD2 TLR6 FN1 VRK2 CDKN3 KCNJ9 PADI2 OAS1 OGA FOSL2 CEBPG FASLG IRF6 CDKN2A FBXO32 TDO2 FGFR3 RB1CC1 FOXO1 PRCC TRPV1 IL5 MXI1 NRTN TGFB3 GRB2 SPDEF E2F7 DDIT3 HOXB5 LPL JUND PLP1 DEGS1 SLC9A6 TLR1 ZNF652 FBXW8 PRKCB ATF4 PRDX6 JAK2 TOX RAMP1 XRCC5 PLAU CNR1 FGFR4 ACVR1B TNS4 GDNF BCL2L1 AGT LRRC4C RBPJ TLR10 NRN1 PSG1 BMP7 TSC22D1 KSR2 GNAQ ZNF613 ANXA2 HSPA9 BRD2 NSMCE3 TNFSF10 CSNK2B BSG EGLN1 CTTN STAT6 CEACAM1 SUPT16H INS SMARCA4 CYSLTR2 A2M TP63 YAP1 PTGS1 MAP2K6 PTPN1 MAP2K2 STAG1 LILRA2 CTSK CLEC5A EDN1 EPHB1 TNFRSF8 ADA GNA13 CDKN1A ELAVL2 MITF MMP14 SUMO3 PLG DYNLRB1 TBXT TREM2 CSF1 TPM3 ACTN4 POU2F2 LTA IL26 CREBBP LGALS3 TPM2 MYOD1 SYK SMAD4 DAXX LAMC1 ATG7 DVL1 WWC1 IL15 CDK2 TNFAIP8 GSTM1 SH3KBP1 TNFAIP3 DUSP4 STAM PER2 IL3 PGF DUSP1 SHC1 EHD4 ADAM12 MBD2 MEOX2 RBMS1 SOAT1 HNF1A RAC1 MAPK11 TNFSF11 PTAFR JAG1 RASSF1 NCOA1 INPP5D UCN3 FOXQ1 CEACAM5 TFEC BGN MPRIP ARHGDIB PTGES TNFSF9 KAT6B TMSB4X HDAC10 GPX4 SPP1 CXCR4 LEPR AGTR1 ZMPSTE24 AMD1 CHUK LGALS1 FOXL1 WT1 LYN SIGLEC1 IRF3 HOXA10 PDCD4 AQP11 STRAP COL18A1 HAMP MAP2K1 NOX4 MAP3K5 FGF21 GH1 SOS1 CCNT1 ECSIT RHPN2 GRID2 IL17C MUC1 KNG1 PRLH IL11RA NKX2-1 XRN2 STAT3 KIT DUSP2 HSPB8 CAT KL MST1 TYRP1 HOXB13 MYOCD ZBED6 IPO9 TYRO3 EFNA2 LYL1 PRKAA2 ANGPT1 NR1H3 NR1I3 MYH9 IL17A THBS1 CCL5 SERPINF1 SART1 GPNMB GDF15 FYN TAS1R3 PRKCA TYMP PLA2G4A HAS2 SMC3 ITGB6 CD40LG ATN1 PRKD1 ZFYVE16 GNAT1 TIRAP PACSIN2 RPS6KA4 ARNT2 SIRPA CCL1 FAS CDH4 COL7A1 EPO NHERF1 STK11 EGFR HOXC6 TLR4 LPIN1 BPI SENP7 SASH1 FADD STOX1 KCNJ6 SENP5 GNAI3 SPRY2 RUNX2 NSD2 PLCL2 SIN3A PRKAA1 TLE1 FGF1 S100A7 CHMP6 TTC7A PRDM2 SMARCE1 PDK4 BMX H3C14 RARA ARRB2 FOXM1 PTX3 PNPT1 PIWIL4 RILP E2F2 PRDM1 CR1L PTGS2 ALB PSMD10 CHD4 SMAD6 CALCA PELI2 MYC NFKB2 TLR7 SLC25A33 MMP2 VEGFA FASN THPO PIK3C2A LTBP4 IGFBP5 CBR1 CLOCK SLC40A1 TFAP2C IL1R2 TNFRSF25 SP4 GLIS2 L3MBTL1 MAPK9 CCN5 RIPK1 RPRD1B NME2 CDC45 LMNA SAMSN1 PKP2 SYNCRIP PSMB9 IL1A TMPRSS4 ZNF300 RPL15 GSC MARCO RPSA CYP4F2 ADAM10 GPR32 IL36RN SRC TRAF6 RPL11 S100A6 ERBB4 CST5 MKNK1 AVP TSC22D3 WNT7B CRY1 ID3 ESR2 IL36A PSEN1 ERG BDNF PIP5K1A RHOB SND1 PRKCZ ADAM19 FST SREBF1 PTK2 GFRA2 STAT1 PDGFRA PROK1 PLA2G10 SLC25A5 RNF187 ZMIZ1 CEBPA MAPK10 IPMK NREP JUN SRSF3 HDAC4 EP300 ELN SERTAD2 EREG SMAD3 PLCL1 EPAS1 RPS6KB1 MAPK7 CSF3 PIK3CA CHRM3 PDGFD AKAP10 CRYAB HDAC2 EZR CDK2AP1 IL2 CPEB1 NLRP12 ZBTB16 CDKN1B ACSL5 NR3C1 TNFRSF14 RPL35A SEMA7A PRNP NCOA4 MYD88 FZD2 DPP3 GNA15 ADAM9 POMC SPRY1 CCL2 TBXA2R CNTF TCHP DLL4 SOCS7 HOXB4 F2RL1 MTOR IL9 SIAH2 PTEN KLF10 ST14 WWOX P2RX7 PITX2 NOS2 HOXA9 RPS11 IL1B LTBR APC PRKRA CDK6 CIDEC PRDM16 NEK6 COL17A1 ADRA1D BCL10 ITGB4 DRD2 RTN4 RB1 GAPDH PAX7 ZEB1 S1PR2 MAPK1 ITGB3 TAC1 AFP ERBB2 PTPA KITLG NCF4 RELB TAF4 TBC1D23 PARP1 TCF4 DCN SAT1 PRKD2 IRS1 CACNA1A HOXD10 LAMA3 PROC PTGER1 GBX2 PTPRJ BMP6 AKAP11 HUNK NRF1 NFATC1 TRADD E2F5 CDC73 DICER1 MBD3 CFLAR IL1RAP FOXF2 ACOD1 SSRP1 IL18RAP SIRT1 ATF6 HDAC6 EHF SERPINE1 INHA ADRA1A OPRM1 SPON2 FOSL1 HOXB7 TPSD1 WNT5A MMP12 PSMB8 ITGB1 DOCK8 NFATC2 CSDE1 SPHK1 TCF7L2 SOX9 CYBA VCP PYCARD DUSP5 CCL21 DLK1 NUPR1 JAG2 MECP2 STIM1 ABCC8 PTGER4 NFKBIA DPP4 LPAR2 MAP3K8 CDK5R1 CDK11B PLAUR IRAK4 NFIL3 OSTN PSMB10 NR4A2 CYLD ICAM1 MCF2L BMPR2 FH TERT USP36 ANXA1 IL1RN TMEM9B RLN2 NDUFA13 HTATIP2 RHO ELAVL1 CDK7 FOXC2 HRAS AREG PGR DACH1 ABL1 DUOX1 FMR1 TXNIP HMGB1 PRKCD TSLP TICAM1 IKBKE ID2 GPR68 BID NPSR1 RBL1 ACE2 ITGA2 ZNF410 OTX2 CTNNB1 HS6ST2 TGM2 LEP TLR5 HMGA1 IL4 CENPX XIAP IL11 EFNA4 SPI1 IKBKG FBLIM1 TP73 SELL VIP OSM AKT1 BAG1 TYROBP PKM MAP2K4 PLXND1 RNASEH2A RARB ITIH1 EIF2AK2 PF4 CD44 HNRNPK REL MAX RYR3 LRP6 S100A8 POU4F1 ITGB2 TNC POU2F1 IRF1 LAMA1 TPST1 F10 OTX1 DDR1 RAF1 E2F1 IFNA2 HLX FHL2 RAB9A ASH1L SH3GLB2 NFE2L2 KDM5B BRCA1 PLA2G1B MAP3K1 ARHGAP26 ETS1 XDH EDNRA RHOC TLR2 POLR2A ZBTB14 PFKFB3 TRIM21 RPLP2 LIF RPL12 STK3 MBP FBN1 KLF2 PAX4 TAL1 NEUROG1 CHRM1 BMP2 RHOJ CEBPB STK16 NFKBIB IL6 EDN2 IL17RA TRAF2 ZNF217 CD14 GSK3B TAF9 AHR IL9R TNFSF12 CBX4 MEP1A MMP9 TGFB1 TOLLIP ZNF224 MAVS GDF2 TNFRSF12A MC1R CAMK4 ORMDL3 CACNA1C BPIFA1 CBL NKX3-1 PAX3 TNF IL37 CAMP STAT4 CX3CL1 DHX9 PTPN6 RELA TGFBR1 IGFBP7 NFKB1 PRKAG3 RPL21 RET ATIC IGF2 WDTC1 KCNE3 PPBP AZGP1 PHB2 TNIP3 SP3 P2RY14 THY1 MED7 BCL2 SIN3B WNT4 KRAS NOSIP ADORA2B EIF4E SOCS3 SFTPA1 PDGFRB CCL15 MAP3K14 INSR ADAMTS5 CD24 INHBB CRY2 ACVRL1 MAP3K3 PROS1 PPP2R5A APBB1 RBMS3 SNAI1 SPIB GBA1 LIMA1 FANCC RPS15 LY6E PLA2G2A PTH TRIM28 CIP2A MXD4 SQSTM1 FLCN FGFR2 LGALS4 USF2 CCM2 LPAR5 ZNF580 BICC1 TNFSF14 HOXA5 ABCB4 PRKN ARRB1 GDF10 UPF2 PKD1 PLCE1 COLQ SP1 CAPN3 TUT4 CD40 IFNLR1 SHH IL1RAPL1 ADIPOQ FURIN LCK CLCN5 EFNA1 PPIF GNRH1 PPP2CA NUCB2 FGF4 NEDD9 TFRC WIF1 KIF3A ENC1 FOS RPS12 ATP8A2 MPL HEY2 TANK POU5F1 LTB4R2 RHOA ACSL4 SEMA4A HOXD3 TBX2 FGF2 NFKBIE ICMT CDK9 ITGAM DDT ITGAV ARAP1 PPP2R3A RPS20 HIF1A KPNB1 PDX1 NOD1 SMPD1 TP53 TRIM38 MAP2K3 CREB1 IL6R ERC1 VIM NCKAP1L CSF2 SH2D3C IRX5 AGXT RAB7B DEPDC1 RAMAC FOXA1 GLI3 AFAP1L2 MAP3K20 SIGLEC7 DNAJA3 TFF1 CUZD1 APOE FGF20 BDKRB2 MAPK8 PRG3 BMPR1B IRAK2 INSIG1 NAB2 KCNIP2 HTRA1 GAB1 NDN KAT5 CXCL12 CHRNA7 IFI16 NFE2L3 S100A10 CDKN2B ARHGEF12 BCAS3 RETNLB MMP8 ITGA6 ATF3 CD9 ELK1 PIAS2 TNPO2 TSC1 TNFRSF6B PRKCI BUD23 PIAS4 ZNF382 VAX2 MEF2D IL18BP ARNT STAM2 CBX3 MAPK13 ZBTB17 E2F3 FOXG1 MTSS1 LPAR1 MFAP2 F2 CNGA2 HDAC3 EIF3I GNG2 NOG PDE3B SALL1 PSEN2 PURA MVP S100A12 RIGI ABCC5 GAK SLC2A1 BCAN MYCN IL7R SYVN1 MED25 PPRC1 GSTZ1 KCNJ5 GSK3A TIMP3 MAP2K7 INSIG2 WWP2 PDGFC PLAG1 RUNX1 LBP H1-6 GPS2 DIRAS3 CEBPD MESP1 HSPG2 ZFP36 CFTR RPS18 KCNIP3 IRS2 PIM1 FABP4 INHBA KLF6 SGPP1 PRDM5 CNMD FKRP HIC1 TNFRSF18 TBK1 SMO FPR2 ADORA2A SCUBE3 WWTR1 FLT3 AR DGCR8 HTT HSF4 VAV1 SOX1 BMP4 GNA12 NDRG1 ADAMTS9 SPINT2 PRKG1 S1PR1 SMARCD3 AGER EPN3 C5AR1 TXNDC2 SPTAN1 HMOX1 EGF HBEGF HMGA2 IKZF1 ZHX2 MED21 MIF PACS1 MTA1 HGF RCAN1 HSPB2 BRMS1 PTHLH MET RBM14 TAF4B EIF4E2 BTC GNB2 GADD45A ALDH1A2 PLCD4 CTSB RSPO3 IFNAR1 TNFAIP2 CSF2RB FCN1 TRIM33 IL6ST IRAK1 P2RY2 CD3E DNMT3L PPP2R5C STUB1 GLIPR1 MED1 CCND1 ALOX5 HNF1B EED STK40 CLCN3 GNA14 MGAT3 CP MAP3K7 NEFL NTRK2 IL18 GBP1 IL36G CD86 ERVW-1 MAPK14 RAPGEF1 LPIN2 GLRX NAMPT PELP1 TGIF1 SMAD1 FOXD1 NF1 ZGPAT PCGF2 HOXC8 IL36B KLF5 PARD3 WASHC1 PRTN3 PIKFYVE ING2 GAST SIGLEC9 WNT1 NAA10 BRD4 SLC2A12 PTN NGF RPS6KA3 VPS25 EIF2AK3 HOXA13 CAVIN1 APP C5 TRPV4 HSD11B1 GH2 SETDB1 MAPK3 AHSG NELFB TNFRSF1B PDCD10 PIM3 PIK3R1 HNF4A IL1R1 JUNB SOX3 ING4 TXN PIM2 CITED2 IGF1R FOXL2 PDPK1 PLA2G5 EFNA3 LUM NFIB CLU SOCS1 CCN2 GAB2 USF1 LPAR3 EZH2 PRKCE RPS6KA5 MSTN CXCL13 ILF3 RPA2 MAPT CD28 F7 PLD1 FEZF1 PTGES3 ENTPD1 MAZ ITGA3 DKK1 IL22RA1 TET2 CREM IL27 CNBP SAMD4B COL4A3 NOTCH3 TLR9 SATB1 GATA1 ERBB3 FAT1 PIK3R2 EPHB4 TFE3 AIF1 F3 MYOC ADCYAP1 GPC1 LAT2 EGR1 SIGIRR HS6ST1 ROCK2 LCAT NYX IL10 CHMP3 TNFRSF10B

Column: iovs-62-4-1_s012.xlsx-Diss_Overlap_URA_48hr-2000-2017_QIAGEN_All_rights_reserved
Caption: Details about the primary antibodies and the dilutions that were used are given in **Supplementary Table S2**  Supplement 12
Genes (830): LAMA1 RAB7B COL4A3 FAS INHBA ITGB8 TFAP4 CD200 PTGER2 PIK3R1 SHH ITGB6 JUNB EDNRA NR3C2 SLC2A12 CCN5 TMSB4X IGF2 SDF4 BAG4 WNT1 VANGL2 PRDM16 HDAC10 ADAM10 CDK6 IKBKG SEMA7A SPINT1 PARP1 NFE2L2 MAPK9 MAP2K3 FZD2 SYVN1 PLA2G1B SETDB1 KLF10 IRF6 EPAS1 WIF1 NEDD9 SART1 PTPN12 ZBTB16 SPINT2 BAX ING2 KLF9 CYSLTR2 EGF ITGB4 CDKN3 MAPK8 PAX3 JUND IL5 GNAQ ATF2 CREM LPAR1 C3 TGFB3 TBXT TLR9 STIM1 RARA KLF4 ABCB4 SOX3 GCA PDLIM2 MAP3K1 PIK3C2A EFEMP1 FBN1 RET LUM BMP1 VIM NCOA2 FASLG LPL TGIF1 CSF2 TAC1 PRDX6 HMOX1 FREM1 JAM2 LTBP4 PPIF ASH1L SOX1 NT5E PPM1L HDAC6 NRAS EN1 PPARGC1A PSG1 TLR3 CD9 ABI1 IL11 FGF4 ZUP1 MPO DHCR7 GNG2 ARNT ARRB2 NAB2 TNFSF14 DAXX MYH9 TNFRSF11A THBS1 GADD45A CRADD IL13 RAF1 NKX3-1 OTX2 INSIG2 CYP2C9 ADRA1A SMAD5 EZH2 SREBF1 SELL RTN4 AKT2 SPTLC2 INSIG1 BMP2 SERPINB3 ADGRG1 MBD3 CD82 NFYC LRP1 GNA14 SOX9 PTEN ADAM15 HNRNPK ZEB1 CCN2 GH2 ESR1 SMARCA4 NR1H4 TFAP2C MTOR BCL2L1 CRH ADCY7 POMC CEACAM5 IL37 HGF HSPA6 PROS1 VEGFA TP53 NPPB TWIST1 STRAP KMT5B POU5F1 PRKCI GNB3 DERL1 HAS2 LRPAP1 HEY1 MMP2 ATM ADRB1 SLC13A1 HOXA10 GDF10 ERBB4 FERMT3 IGF1 PIAS4 MECOM ADAM9 IL1R1 KITLG CIP2A VCAN BRD4 PIK3CG SCUBE3 RNH1 PDCD4 DYNLRB1 ADRA1D NPY1R NR1H2 CNMD HOXB13 IL2 DRD2 PAX7 KLF14 RARB DCN COL18A1 BRD2 TXNDC2 TGFB1 SMAD6 TSLP FOXO3 TUT4 KCNIP3 ATP9A MAP3K5 TGFA CCL2 STUB1 PIK3R2 GTF2H1 FSHB SMPD1 HOXA13 GJC1 SIM1 IL6 SH3KBP1 MAFF MAFG MAP2K1 FOSL1 SDCBP MYH10 CALCA TCHP CYP19A1 DUSP4 KIT MMP1 HCK CCN1 HOXA11 RUNX1 TERT IL18 RAMP1 NRL IGF1R PRKG1 PARD3 CR1L PACS1 GNB1 FOXA1 TGFBR2 IKBKB LPA SPP1 IRX5 S100A9 AGT EP300 RPS6KA5 YES1 CDX2 ELAVL2 JUN PRKCD IL1A IPO9 GLRX CITED2 MOGAT1 HSPB8 HOXD3 ATF4 WNT3A MYOC SNCA IFNG LPXN KCNJ9 IRX1 LEF1 MAP2K2 ENC1 E2F2 EPN3 FAT1 TFE3 CAV1 KL HMGA1 FGFR4 ETV5 FOXF1 THY1 POR HFE HDAC4 SST MMP9 AFAP1L2 HS6ST1 EDN1 GNA13 COX6A2 IPMK ACOX1 SFTPA1 NFE2 RILP HSPA4 TMBIM6 NRG1 FGFR1 RHOB SP3 CBL GNB2 BID TRA2B P2RX7 TCF4 ACE2 BMP4 EPHX2 FMR1 PRKAA2 DSP NFIB CYBA PLG CSNK1E FOXO1 APP BMP6 GNAI3 NFATC1 HOXD10 ENG CST5 IL33 BRCA1 BCL6 TYRO3 IGFBP5 CFTR HNRNPA2B1 STAT3 AKIRIN2 ACKR3 DPP3 MATK CCR2 CX3CL1 RXRA FOS CYLD TFAP2A LCN2 SCD HLTF TSC22D1 IL10 ILF3 TAF7L LGR4 SYK BMPR2 ZHX2 MLIP EPHB6 TP73 NCOA3 FPR1 ITGA2 SEL1L INS EPHB4 AVP BCL2L11 SAMD4B FOXF2 IRF4 JAK2 IL15 PTGES SMARCD3 KCNJ6 MAPK13 NFYA AGTR1 NYX CACNA1A ZFP36 HIF1A TNF CLCN5 ADRB3 ADORA2B ATP6AP2 IL11RA WASF1 FXN PRDM1 MMP14 STK11 TP63 CRIP2 OGA SPHK2 BMPR1B NRN1 LGALS4 CREBBP WWOX SFTPA2 SLC2A1 CREB1 BMX F2R DICER1 USF1 IRS1 ITGA3 DHX15 PIWIL4 SPAG9 POU3F4 ALDH1A2 RBPJ DHX9 PPARG IL10RA HOXB5 GDF15 EGR1 CRY1 STAT6 RAB10 PTGS2 TPM3 BRMS1 NOG DDT PLA2G2F MAPK14 OPN4 C1QTNF1 KNG1 ANGPT1 RLN2 GLI3 FBXO32 ATOH7 TGFB1I1 EEF2K ILK ITGB2 GRAMD4 ITGAM TFEC ITGB1 ADCYAP1 SRC PRCC THRB AKAP10 FOXL1 MAPK1 EHF ERBB2 OSM CNTF SLC9A6 CLCN3 TNFSF11 NGF SMC3 CDH1 STK16 B4GALNT1 PPP5C CDKN2B FKRP IGFBP2 WT1 AIF1 VSX2 EDEM1 TMPRSS4 ACSL5 NCOA1 ABCC2 BSCL2 SH3BP2 BACH1 MAPK7 LIPG TPSG1 C1QA VTN INSR MMP12 PTH GMNN ESR2 MECP2 CHRNA7 GBA1 COL17A1 TFAM PTP4A3 RPS7 SKIL CAMK2D EHD4 HNF1B BSG PKP2 ANXA1 SLCO1C1 KRT5 TEK NFKBIA DPP4 NHLH2 SELENOS STK3 CDK5R1 PLAG1 ACVRL1 NKX2-1 S100A8 INHBB PDGFC CEBPB VHL RAC1 RPS6KA4 GSTZ1 ISX SIGIRR CBX4 AGXT CHI3L1 NREP ADRA1B CRHR2 GAB2 ARHGEF2 IL6R CSF1 ERG MAPT SFPQ ERVW-1 PTN NDFIP1 ID2 LEPR SNW1 GLIS2 DMRT1 MFAP2 LPIN2 CCND1 FGF7 AGER NR1D1 COMMD1 ZFYVE16 DES CYP4F2 DUSP1 GPC1 XDH IL7R SCARB2 CCL5 TMEM9B PRKCA MSTN FEV PLA2G5 ADAMTS5 SPTAN1 SKI MTPN CD3E SLC22A3 LIF GPX4 PLXND1 FBXW7 MAPK3 RBM8A AKT1 ITGAV FOXM1 ITIH1 F2 ADA PTPN6 SS18 EIF3I TNFRSF1A TGFB2 MYD88 HDGF MYC SP1 TAC4 PLEC NR2E3 BDNF FGF2 SNAI1 SMAD2 SMAD3 TRIM28 PGF FOXQ1 GPNMB TXN CSK ID3 GCG FOXO4 AQP11 NR3C1 NLRC3 SEMA4A TMEM184A TIMP3 LAMA4 PGR ATP8A2 IL3 SOS1 FH COL1A2 HSD17B14 ADORA2A UHMK1 SLC40A1 CREB3 SPHK1 APC LTBR BMP7 SOX2 KLF2 RARG FABP4 S100A12 BCAN CTNNB1 TSC22D3 FOXP3 HSPA5 SPDEF KDM5B MAP3K7 PSEN1 PPBP SSH2 RNF40 KRAS SH2D3C MIF SHC1 FOXA2 MITF CDKN2A RETNLB ADIPOQ CXCL12 PAM COLQ CDK11B SLC39A4 DDB2 PTGS1 DACH1 GNA12 KLF5 PPP1R15A RHOJ A2M CASP10 ZNF300 MYOCD KIF26B AHR DDX5 INHA ROR1 MKNK1 ALB F10 PKM RHOA SPON2 CRYAB SP2 CTSD ESRRG MAP2K4 ZDHHC7 CAT LHX1 LY6E LY6K KCNJ5 NOTCH1 SCT WNT5A ERBB3 TPST1 APOE PIK3CA CHMP3 SMAD4 FGF21 RSL1D1 ITGA6 NAMPT IARS1 TREM1 CCL1 ADAMTS9 MAP3K20 EHMT2 RAPGEF1 IL17RB SIGLEC1 GDF9 ZFP57 GNA15 SIRT1 CD44 SERPINE1 PPARGC1B SOX4 C5AR1 F7 RASSF1 EGLN1 P2RY2 ATF6 PIN1 FCGR2A NOD1 IDO1 F3 LHX2 IL1B HNF4A CRY2 LRRC4C UCN3 CGA SRSF5 GPR32 NOS2 HEY2 C3AR1 NEUROG1 IL1RAPL1 PROC NFE2L3 NHERF1 EGFR ICAM1 USF2 NR0B2 GRN PRL FGF19 E2F1 RUNX2 SOCS5 TBC1D23 HOXC6 NR1H3 CHUK STK38 CLEC5A TNFRSF1B COL7A1 AR ITGB3 IL18BP ATG7 MAPK8IP1 PTGES3 TET2 SALL1 GPBP1 FURIN GLI1 PTHLH S1PR2 HTT MET MAFK RAB9A ATP7B ADIPOR1 HBB FN1 HRAS PDE3B ZNF451 SMAD7 FOXJ1 IL17RA LEP XBP1 PAX2 PDPK1

Column: iovs-62-4-1_s012.xlsx-TGFB_TNFA_overlap_1ng-2000-2017_QIAGEN_All_rights_reserved
Caption: Details about the primary antibodies and the dilutions that were used are given in **Supplementary Table S2**  Supplement 12
Genes (1120): IGFBP5 KCNJ6 PKNOX1 GMNN THBS1 STAM2 PIK3R1 F2RL1 MAP2K7 PTPN1 LPIN2 TTC7A S100A10 KCNJ9 YBX1 IFNLR1 CXCL8 TFEC PTAFR NOG ZBED6 PLA2G4A FGF4 EREG PIM1 REL TNFRSF12A INHBA CHI3L1 MEOX2 IRX5 SERPINB7 USP36 GPX4 TRIM28 SOD1 LRP6 DEGS1 SOD2 GBA1 FGF7 ENO1 ARNT2 TGM2 GNA14 COL18A1 THRA VCAN A2M ITGA5 CTSB RBPJ ERBB2 NCKAP1L ATF3 TPST1 PGF MAPK8IP1 TERT CAMP PTGS2 CLU CTNNB1 RAPGEF1 INHBB BIRC2 CYP19A1 TMEM9B ENPP2 IL31 ACTN4 PARP14 MLLT3 GLI2 TNFRSF1A NOX1 NAMPT RETN PDX1 ZNF217 TMSB4X AKIRIN2 RNF20 HNF4A LPA MAP2K4 MAP3K7 PTH SLC13A1 AGTR1 TNFRSF25 MAP3K5 TSC22D3 PSMB8 PPP2R3A RARA IL15 LGALS1 HSD11B1 CIDEC RPLP2 CNR1 DEPDC1 ARRB1 IRAK3 SPTAN1 PPRC1 SLC9A6 HNRNPK CEACAM5 MTOR KLF4 HOXA5 SOX4 ISL1 TXN MIF RNASEH2A HIC1 ADAMTS5 PROC KLF9 LRRC4C TEK ITGA4 FLI1 CBX4 ERBB4 SOX1 PLCG1 GRAMD4 VPS25 TNFSF10 GPR32 C5 MAPK10 TFRC ATP7B PSG1 APBB1 SPIB ACSL5 OPRM1 IL17F PRKCI STX2 RLN2 IL7R EGFR MED21 MAP3K20 HRAS DRD2 MAPK3 E2F1 HOXA10 VEGFA PNPT1 UFD1 GAS6 XDH NCAM1 FKRP ATP9A F7 E2F3 LEP MAPK1 ESR2 IL1B DCN RBCK1 PPP2R5C P2RY2 MTA1 POSTN IL1RAPL1 CDK5R1 MAP3K1 CX3CL1 TNF SST WNT7B JUND BCAN BAG1 ITGAV THY1 TAF4 ADORA2B TBX2 PELP1 SH3KBP1 ITGA2 ADCYAP1 SSH2 RANBP9 RHOA TCF7L2 ACOD1 CD40LG NR3C1 HOXB4 CASP10 SRC SIRT6 NUPR1 PTPA SELP LY96 GAL3ST1 MGAT5 FOXG1 ABL1 SMAD6 MAP2K6 SNAI1 RASSF1 IL11RA CCL4 GNAQ TLR1 NAB2 RBL1 FBLIM1 LYL1 TACR1 AR PLCE1 TP53 IPO9 SERPINC1 TIMP3 CNMD MLIP RPS6KA3 GHR ATP8A2 IL11 CSF2RB TICAM1 ADIPOQ PPP2R5A ZBTB16 SIRT1 LY6E ATP7A HDGF FOXO3 TNFRSF14 S100A8 HSPB8 IL4 CNBP DDT GNB1 CLK4 ACVRL1 PRDM5 EGLN1 SERPINA1 OGT ACP1 FGF21 LIPE GFI1 RNF187 ZBTB14 ARNT RUNX2 RUNX3 IL10RA OPN4 NTRK2 FGFR4 TCF3 TNFSF11 EPHX2 AMD1 IL18RAP S100A12 ELAVL2 WNT5A BRD4 SPARC PPARG PTGES3 IKBKB PTN DYNLRB1 PIK3C2A MMP14 FH UHMK1 TNFRSF1B IL17RA SPHK2 EBF1 NOTCH1 IL18BP RAMP1 EGF SS18 HOXB13 XRCC5 SH2D3C NFIB HTT KLKB1 MYOCD CCN2 KLF2 RALA DICER1 SMURF2 MEMO1 CSDE1 TGFB3 ACVR1B BIRC3 MSC MTSS1 ITGB1 CCN1 TLR3 RPL15 SMPD1 ATF6 NEDD9 RB1 TSC22D1 GLIS2 FAS PIK3CA FST MMP9 MFAP2 ADGRG1 RBMS1 TLR8 TNC SREBF1 HOXD10 EGR1 EIF3I HOXA13 CENPX KIF3A NFYA FOXA1 IL17A RARB SYK PF4 PDPK1 SKIL SHANK3 CHUK USF1 GNA12 SPINT2 NKX2-1 E2F2 CRY2 KL IL3 SETDB1 RNF111 BMPR1A ZFYVE16 AGER AVP PKM FCGR2A EOMES MPL CYP2J2 SFTPD FOS MAP2K3 SMAD1 PARD3 CD22 PSMB10 PTEN HNRNPU MMP12 FADD STAT4 PER2 PRDM2 BRCA1 PIKFYVE SLC25A33 HDAC1 IRAK4 TSC2 CDK7 ARRB2 GDNF STING1 NOSIP FMR1 CD44 PRKAG3 TNFSF14 GAST COL1A2 TRIM33 DACH1 GDF9 KLF6 SALL1 SIGLEC1 HOXD3 EDNRA MYOD1 CAVIN1 FGFR2 LIF BRD2 ACVR1C NR4A1 FOXO4 SIGIRR RLIM NOD2 MGAT3 HOXC6 SLC25A5 MYBL2 TP63 LGALS4 HMGB1 ATM HNF1A CLOCK TNFRSF11B TBXT WWTR1 PACSIN2 NRG1 SERPINA3 PRKAA2 TNFAIP8 PRKCB POU2F1 VCP JAG2 RPS20 LTBP1 FGFR1 TWIST1 BGN POU5F1 CGA BCL2 AFAP1L2 IL19 MED25 ZNF652 SMAD5 TPM3 MSTN GPBP1 ZNF410 FCGR1A CP LAMA1 RAC1 HCK CCL21 IL1A ITGA3 IL17RB ADORA3 ZMPSTE24 ERVW-1 NSMCE3 HMOX1 CACNA1A CCND1 NT5E PARP1 MED1 MBD2 WWOX CFTR CEBPB NR5A2 BICC1 ACE2 IRF4 NPLOC4 F10 CDKN2A ATP1A1 JAK2 AKT1 TXNIP CCN5 TREM1 CLK1 ADAMTS9 TRAF6 TAC1 CYP4F2 NR1H2 SPP1 POMC NRAS CDKN1B MYD88 ZNF224 POR SERPINE1 CHD7 TAF4B CDK9 CDH1 MTPN EIF4E2 ADAM10 AQP11 NUMB BSG IL18 CCL2 PTX3 RRP1B PLAUR CD3E RIPK2 PTPN2 NFKBIB GDF2 NPM1 NR1H3 NPPB EZR IL6 HDAC3 CLEC5A SOX9 ADRA1A MET MAPT PRDM16 CYP2R1 IGF1 SMAD4 IFI16 PPP1R15A RHO DMD ZFP57 COL4A3 BMPR1B ITIH1 MAPK14 SEMA4A HDAC6 IDO1 ADCY7 PRKCE F3 ZBTB17 SAMD4B OGA CYBA FASLG VIP MACROH2A1 NPSR1 HIF3A LIN28A PDLIM2 IRS1 CD9 LPL USF2 NCOA1 GPC3 PLAG1 ASXL1 HNF1B PIN1 WNT3A ASH1L FOXO1 NCF4 TET2 HSP90AA1 RYR3 ERG GNA15 IL1RN RETNLB MYCN APOE LPAR1 GDF15 RBM14 SLC40A1 TGFBR1 PRDM1 CRP MITF CDC73 IL9R HTATIP2 NDFIP1 TLR5 PCGF2 PDCD4 HSPA6 VTN LILRB3 PRTN3 GPC1 KNG1 FPR1 POU2F2 STRAP SMAD2 NOS2 NDN CREBBP TCF4 NME2 FCMR TAL1 CYLD ALOX5 COL17A1 TNFRSF18 SUZ12 PBK TOLLIP HLTF PRNP TF COMMD1 SLC2A12 LDLR TGFA UCP1 IFNG ST8SIA1 FBXW7 RIPK1 GRN JARID2 MED7 RELA TFE3 ELN IKZF1 STAM HPSE DUSP2 SPON2 NCK2 RPA2 HBEGF TNS4 FXN LUM DUSP4 CREB1 GNB3 SOX2 CACNA1C TFAM RXRA IKBKG TAF7L MAPK11 GRID2 NOTCH3 S1PR2 LRPAP1 ARAP1 TRADD MKNK1 KIT TSLP PLAT NAA10 IL2 NFKB1 MYH10 MYOC TLR9 CXCL13 ID2 LCAT SLC22A3 ID3 FGF2 RBMS3 CCL1 BCL10 HBB INS ITGB4 ICAM1 RET FPR2 CIP2A NOS3 STK11 EHMT2 SNW1 PSMB9 PLAU MYC RHOB MAPK8 TXNDC2 BMP4 IGK PTHLH FOXL2 KRAS TAF1 HNRNPA1 PGR EPAS1 BCL6 ENG NFATC2 E2F5 NFKBIE PDGFRA IGF2 ASXL2 KAT6B PAX3 IL9 BCL2L11 HIF1A MMP1 TUT4 COLQ PRKAA1 CNPY2 PRDX6 HSPA9 GBP1 CXCR4 YWHAZ ADRA1D IRAK2 AREG HAMP ATN1 HUNK SP3 IRAK1BP1 KLF5 ING2 RB1CC1 SMARCD1 TGFBR2 MMP2 PTGS1 PBX2 PDGFD WASHC1 HSPB2 ATIC PFKP RUNX1 TP73 NFKBIA SIN3A TBC1D23 ESRRG FXYD5 POU4F1 ADA CSF1 H3C14 SP4 CSK GABBR1 GDF10 ABCB4 SGK1 CSF2 LEPR SERPINF1 NELFB TLR7 NUMBL CDKN1A CAT WT1 SP100 GAB2 NPC1 TGIF1 CBL SNCA DUSP5 RSL1D1 LCN2 ZBTB7A NREP GRHL2 POLR2A HDAC4 IMPACT ING4 ITGB3 LY6K RPL21 MAP3K3 NOX4 DDX5 BRMS1 CLCN5 MECP2 CARM1 CRADD EPHB4 SDCBP PLXND1 ZMIZ1 CITED2 SERPINA4 SCUBE3 EHF RAMAC STAT3 PFKFB3 CRH C3AR1 SHH EIF2AK3 SYVN1 PLAA KLF14 SOS1 GLRX ETS1 NFYB HTRA1 SOCS5 PDE3B EP300 DAXX BCAS3 NFYC INSR ZEB1 KPNB1 AGT HGF STAT1 CDKN3 TNFSF12 S100A6 SMO P2RX7 INSIG1 VHL UCN3 GNAT1 NR3C2 LHX1 HSPG2 SMARCA4 NGF KDM5B MECOM FOSL1 FOXF1 TNFAIP3 ANGPT2 AKAP10 IPMK MSR1 PRKCQ C1QA CCL5 CD40 BMX INHA TLR4 IL13 CD14 SOX3 REV1 ZGPAT INSIG2 PTGES NRN1 KLF10 PDK4 AHR RHOC PPBP ITGA6 ERBB3 LGALS3 PML DUSP1 CCNT1 CST5 ADIPOR1 KCNJ5 ANGPT1 EDN1 NOD1 FAT1 MAPK13 PIM2 STK16 CAMK4 TRIM21 EIF2AK4 DNAJA3 CREM BMP2 LIPG GLIPR1 ANXA2 PIWIL4 THRB CHMP6 ITGB2 EIF4E SFTPA1 S100A9 FOLR1 PAEP PSEN1 RPRD1B ADAM12 SMAD7 TFR2 FOXP3 ELANE TGFB1 IL7 GAK KITLG GNAI3 HR CTTN NR0B2 PRL IRS2 LAMA3 MAP2K1 TRIM24 NSD2 PAX7 ANXA1 PTP4A3 SELL STAMBP TFAP2A ITGB6 CCL3 PAM PTGER2 IGF1R HS6ST1 NYX PRLR SPDEF MAP3K14 ZFP36 ABCC8 FNDC5 TFAP4 SMARCE1 FOXM1 RHOJ GCG CDC45 GET1 LIMA1 SMAD3 THPO OMG CYB5R4 TFAP2C NHERF1 NEUROG1 ZUP1 BDNF MOS PTK2 IGFBP2 ASCL1 PLA2G2F STUB1 BMP7 ESR1 APP MAZ ADAM15 L3MBTL1 NF1 ETV3 PIM3 IRF6 VIM TLR2 ADRB3 ATF2 F2 CBX3 C3 FSTL1 ACKR1 FSHB ADORA2A ITIH4 WWP2 GPD1 CXCL12 ETV5 SCARB1 PRCC MXI1 DDB2 YES1 OLR1 C5AR1 LTA PRKCD MYH9 PRKD1 TMPRSS4 MARCO WDTC1 CDK11B EIF2AK2 YARS1 SLC25A13 TCHP NKX2-3 ECSIT OSM GLI1 ATF4 OTX2 TFDP1 VAX2 TRIM71 TRAF2 FURIN RPS6KA5 CD24 NR1I3 SPHK1 LYN PIK3CG PLCD4 ZNF300 PDGFC TAS1R3 MAPK9 GSK3B FLCN OSTN SLC2A1 SART1 BMP6 CPEB1 JUN JUNB GMFG TYROBP IL6R LPAR3 CLCN3 PTBP1 FANCC ALB RGS2 FN1 LTBP4 KMT5A HOXB5 CNGA2 KCNIP3 RAF1 NDRG1 IL2RB NFATC1 TREM2 IL5 ZYX STAT6 PLG CREB3L3 F2R EZH2 CTCF PRKCA IFNAR1 ACKR3 KAT5 AIF1 DDIT3 MBP MAP2K2 TGFB2 SP1 HDAC2 SMARCD3 CRY1 ERN1 FGF8
